Gene lists read by software from the paper's tables and supplementary files (Rummagene). Names were converted to human gene symbols, whatever the organism studied; row order is not kept.

Genes (9): ACAN BGLAP COL10A1 COL1A1 COL2A1 RUNX1 RUNX2 SOX9 VCAN
Column: 41598_2020_Article_65283.nxml--Gene
Caption: At Day 7 and **1**  Primers used for RT-qPCR for human genesRPLPOACANCOL1A1COL2A1COL10A1RUNX2SOX9RUNX1BGLAPVCAN

Paper: PMC7239921
